Paper: PMC7950272
Source: Rummagene, which extracts columns of genes from supplementary tables. Genes are given as human symbols even where the study used another organism, and not in the table's order.

Column: aging-13-202507-s003.xlsx-Table_S2-Unnamed_2
Caption: patients. As shown in Figure 1C, 173 OS-GCAS events were identified from 130 genes (**Supplementary Table 2**)
Genes (128): CXCL12, PDE5A, LZIC, ARHGEF9, UNKL, NBPF10, CDC14B, CASP8, CAMK2G, PTBP2, AKAP9, NUMA1, CCL14, MACROH2A1, ANK3, ZNF263, KIF1B, REPS1, RHBDD1, KRABD4, MYOF, ATXN7, VAMP1, CDIP1, PLCD1, MAP3K12, CYRIB, CLK4, TPM1, ATP2B4, SEPTIN6, TBC1D1, RPL13, ZFYVE28, BICD2, SYNE2, TMC6, TBCK, EOLA1, EPB41L2, SGIP1, CCND3, WASHC3, PHKB, STX2, SEPTIN9, ARVCF, AK4, DMD, SORBS1, ABL2, TACC1, EXOC7, KDM6A, TMEM237, RTN1, KIF13A, POMGNT1, CAMKK2, GOLGA4, ATP6V0B, RTEL1, INSR, DVL1, LY75, SLC66A3, CHN2, ADD3, SLMAP, AFDN, MAP7D3, IL11RA, CTBP2, TEX264, DAB2IP, CLK1, OSBPL8, HEPH, TCP11L1, AFMID, ZFTRAF1, ADORA3, RPS21, LRBA, ARHGEF4, FAM131A, DCAF8, BPTF, DGKZ, WNK2, NME4, TEAD1, RGMB, GRIK2, ROGDI, FYN, CLSTN1, SCMH1, PPIP5K2, SCHIP1, KCNAB2, CARD19, GABARAP, KCNK9, HOXB3, NCAM1, CD47, ZDHHC24, FBLN5, DIXDC1, MAP2K7, SBF1, THAP7, MIA2, CYTH1, APOLD1, FAM120C, EIF4E3, TMEM107, TCF12, LIN54, NCOR2, MRTFB, ZNF439, SVIL, AKAP13, CFH, CARD8

Column: aging-13-202507-s002.xlsx-Table_S1-Unnamed_2
Caption: from 625 genes and 549 downregulated AS events from 509 genes (Figure 1A and **Supplementary Table 1**)
Genes (827): SLMAP, CPNE1, MTCL1, FNBP1, NR2C1, KLHL3, FAM3A, OSBPL5, MYO9B, TLE2, RBM6, LY75, MRPL52, NDUFC1, RPS21, ZC4H2, SGSM2, GATAD2A, RBM26, PILRB, ITGBL1, TEAD2, MLLT3, MBNL1, TMEM168, TGIF1, PIP4P1, ZNF695, NSFL1C, LAMA4, ADORA3, ARHGAP17, LTBP3, DBNDD2, SORBS1, LZTS3, LZIC, HM13, TNIP1, SH3KBP1, BKGD, FBLN5, CYTH1, DMWD, ARHGAP6, HDLBP, SPTBN1, PCYOX1, TPM4, INSR, PEX11A, ZNF302, PMF1, TCF12, TLE3, ANKRD42, FDPS, NIM1K, GAS7, CEP95, SLC52A2, PTPRU, RBM41, PRKG1, RAB11FIP3, WASHC3, INPP4A, FAM76B, MBNL2, MTMR11, NEXN, TRIP10, ANGPT1, CPEB3, CCND3, ARHGEF10, SBF1, COPS7B, RNASEH2B, HTATIP2, PLCB1, PLPP1, DCAF8, ZCCHC10, ATP2B4, PDE8B, CRAT, BAX, CD44, MAST4, PAK1, FYN, RFX5, ADAMTS2, MYO5A, ZNF333, CALD1, MTMR1, SPAG9, SKIL, TEF, KCNK9, SMIM7, MYH11, NPNT, PCM1, GCOM1, PLEKHA6, TMC6, PPP1R7, ITGB1, CCDC40, COQ10A, GJC1, MRTFB, TCOF1, PRR5, TEX264, IRAK4, CUL2, PAM, CFLAR, ATP6V0B, KIAA1217, RTL10, PRKCSH, THAP7, SYTL2, MARCHF9, MEIS3, METTL26, SMAD6, COPS7A, LSM5, IFTAP, LUC7L, ZNF575, RAB5IF, LARP6, KRT15, SUCO, THAP2, AKAP9, DNM1L, RBM42, SCHIP1, SCAMP5, RCC1, S100A1, HAUS3, ARRB1, ASPHD1, MYO1C, SLC66A2, LRRC23, EGFL7, FUT3, SCMH1, EDRF1, CFAP20DC, MAP4, MICAL3, ERRFI1, ICA1, PLCD1, FLOT2, FMNL3, CAMK2G, ZNF625, CCSER2, TBL1X, CDHR3, ARL16, APBB1, SLC39A4, TSACC, EXD3, OSBPL1A, AP2B1, DIAPH2, SLC35G1, ZNF577, CLPTM1, TBC1D14, ADNP, HDAC9, TRPM2, AIRIM, PDE4DIP, SPOP, HEPH, BTN3A1, CDKN2D, CASK, MORN1, TAFA5, C19orf12, MRPL2, PPFIBP1, SEMA3F, MAP3K12, MIF4GD, SLC25A3, SRSF2, UNG, ATG16L2, PPP1R14A, MAP3K20, CSTPP1, TRIM13, CADPS2, ALKBH6, OARD1, FAM111A, CHRNB1, POLR2J2, DTNA, MIGA2, USP35, ETFBKMT, COX6C, CCDC77, RHBDD1, BBX, ITGB1BP1, UBAP2L, SF1, MROH6, NRL, DMPK, ABCA2, SERHL2, RPL26, BICDL2, MAFG, KANSL3, CCL14, CARD8, TMEM107, CDYL, SETMAR, JADE2, ZNF771, PPHLN1, RPS9, TXNL4A, DNAJC14, UBE2D4, ANTKMT, EXOC7, ANKMY1, FAM120C, TRERF1, WNK2, ADRA1A, GABARAP, RPL13, ICA1L, SH3BP2, ADD3, AFDN, AURKAIP1, ZNF233, STX2, ARHGEF9, TUBB4A, ANGEL2, TGFBR3, ARF4, NT5C3A, LRBA, ENTR1, LIMS2, NPIPB4, MACROD2, ZNF623, PGGHG, MRE11, NCBP2, MRPL22, HAPLN3, ADARB1, TEPSIN, SETD5, HR, ECT2, SIRT5, EIF4G1, METTL21A, SMTN, IFT81, SEPTIN9, TIRAP, FGD4, DENND3, GPS2, YWHAZ, ABHD17A, SRPK2, CACNA2D4, BICD2, CHRNA3, INHBA, SIMC1, NNMT, GJD3, MSRB3, RNH1, PSMG4, ZNF385A, TTLL3, TACC2, EOLA1, DMTF1, C2CD5, SLC66A3, KIF1B, DENND5B, DRC9, MARCHF2, AP1S2, CLK1, NBPF12, MUTYH, SYNE2, MAP7D3, RTN2, PRR13, ZNF714, SCP2, BICD1, NDUFA12, DVL1, SULT1A1, STK25, NPIPB5, ISLR, SSBP4, MTFR1L, PCDH7, GRIK2, ABI3BP, PKIB, ANKRD33B, PCNP, PPIP5K2, KIFC2, TBCK, PLA2G6, ZKSCAN7, ZNF273, ABHD14B, CABIN1, DAB2IP, NXPE3, SETDB2, PRKAR1B, FLNA, FHIP1B, ARMCX5, CXCL12, NFATC2, ZNF395, DYSF, DNASE1L1, NCAM1, ENDOV, RAD54B, ARHGEF4, POMGNT1, SLC4A2, PREPL, CALM1, TUBGCP6, DENND1A, ARSL, GIGYF2, EPS8L1, TNC, LIMCH1, ZNF195, RPL28, SGIP1, TNFRSF10C, PSMC5, GPR161, ARAP1, SUOX, ZFP41, BRSK1, SDC1, GCAT, NUMA1, AKT1S1, NRG4, MAGED2, TEAD1, SORBS3, METTL22, SLC13A3, COL6A3, CHN1, RPS3A, TM4SF19, CCDC91, GNAL, APOO, TRIM73, CDH23, MAP2K6, CLK4, CDC14B, MCRIP1, CLBA1, CD80, ERO1B, ZNF66, HOXC4, DMD, ACBD5, ERGIC1, KCNAB2, NMRAL1, CALCOCO1, HIF3A, CD47, SLAIN2, COL1A1, PLEKHA1, COMMD5, RGS3, RPL32, ENO2, HOXA10, RABEPK, NBPF10, LGALS4, WIPI2, ARHGEF6, POLR2J3, LETMD1, HDAC4, MCM7, UNKL, MED11, ZFYVE28, VPS29, DUT, FBXL12, ZNF490, SFMBT1, ATP9B, ZCCHC17, ARHGEF25, NHSL1, TPM1, TMEM8B, MMP19, ZNF439, CIRBP, TBC1D1, POLL, BMAL2, RGMB, SYT8, KRABD1, VPS9D1, ATP5F1A, ARHGAP9, EPB41L2, DRC8, MDM4, TACC1, ZNF76, CCNL1, ABHD11, LYNX1, MIPOL1, PHLPP2, PDCD10, TSC2, GOLGA8B, BLTP1, HP1BP3, NRP2, MTA1, LTBP4, RARB, GATD1, CD99, UGT1A1, TRMT112, NPIPA5, MORF4L2, VPS8, ZNF568, PARP6, RIMBP2, CD34, ACIN1, ZNF337, ZC3H18, TACR2, ZNF200, EIF4A2, RGL1, TMEM151B, C12orf76, OS9, RPS24, RTEL1, FN1, COQ4, DGKZ, ZNF875, UBE2J2, EFCAB11, OBSCN, IRF3, PTBP2, POLM, ZNF670, MEGF6, CD55, SINHCAF, MIER1, MPPE1, MAGIX, BRF1, GIT2, PI4KB, NME4, SIRAL2, PIP5K1C, ANKRD36, PSIP1, ZSWIM7, HENMT1, KLHL24, TMEM219, AZI2, SLC75A1, ASAP2, ICAM2, SENP7, AKAP13, PHF19, FPGT-TNNI3K, CLSTN1, NPIPA8, RTKN, ARHGEF39, PPP3CB, LRRC32, NEMF, TNPO1, LRRFIP1, DIXDC1, ARHGAP33, ACOT7, ARMC6, KDM6A, IP6K2, BCAS3, KIF27, PUM2, RNF7, SMPD4, MAP2K7, UBE3B, GAD1, AFMID, TOP3B, CHEK1, RERE, GOLGA8R, ZNF671, TAOK3, GNAO1, PNKD, PHKB, RAB30, ZKSCAN5, SYNGR3, ARHGEF3, PACRGL, SSPN, ENPP2, PPP1R1A, ADGRG1, COL16A1, ESR2, ABLIM3, ZNF286A, PRKAG1, EEF1A1, SH2B1, SREBF1, MATCAP1, ANKRD49, NTM, RPS20, ANKRD65, RPL6, PDLIM7, RHOT1, BLOC1S6, ATF5, ZNF276, CCDC90B, DGLUCY, SAXO6, CRYAB, SYP, RUMY1, RCOR3, MIA2, CAPG, XRRA1, ABCD4, DDHD2, ZNF83, DIDO1, PCGF5, PLSCR1, ADAMTS12, FBXL6, ZNF23, TRADD, ECM2, SMN1, TMSB15B, FBLN2, CACNA1H, CYRIB, ZNF438, SLC68A1, MRNIP, RUVBL2, HVCN1, ASTN2, ATXN7, ZNF550, PLD3, AP4B1, ZNF606, TTC7B, SEPTIN6, HOXC6, ME3, HOXB3, AK4, TIMM17B, DEPDC5, SCRIB, FAM131A, ATP5PF, IDUA, SERPING1, CLSPN, CARD19, ZNF263, LGALS3BP, CAMKK2, CPEB2, TMEM218, SOX15, FAM168A, PRRT2, ANK3, SFR1, BCOR, PTPRE, ZNF138, CLDN5, NCOR2, CCDC88A, EPB41, DEF8, OSBPL8, LEPR, MYLK, SVIL, ZNF646, LSP1, COASY, UVSSA, ZNF283, R3HDM1, NFXL1, RPL18A, SETD6, OFD1, GLUL, SEPTIN4, ZBTB35, ZNF37A, ST3GAL6, CDIP1, HMGN1, NRXN3, CTBP2, MUC1, FBXO5, R3HDM2, EIF3H, COL12A1, TCF7L2, VPS13A, REPS1, CEP85L, EIF4E3, CRYZL1, EIF1AD, ARHGEF1, CAB39L, CDIPT, MYOF, IL11RA, CFH, ADGRL2, SYBU, PDE5A, CSDE1, C1orf122, MTMR4, ZNF585B, RPP14, MYL6, NBPF11, ICE2, SP100, CASP8, FAM86B1, VLDLR, BPTF, SLC38A1, VAMP1, RUSC1, AKAP17A, MSR1, NOP2, TNFSF12, NDUFS7, TRAPPC9, RTKN2, EVL, RORA, RAD51B, ARHGAP22, ZNF793, MTSS2, SMARCD3, FHL2, EIF3E, PTGER3, LDB1, RTN1, TNPO2, TMEM237, SSH2, ROGDI, SORBS2, TMX2, VCL, ZFTRAF1, JHY, SPTB, IKBIP, DUS4L, AKT1, GALK2, CYBC1, ACTR3B, RIC8B, GOLGA4, WIZ, TCP11L1, LRP8, IL15RA, NEK1, ZNF44, MACF1, GLYCTK, PLEKHG5, PPP1CA, DMKN, MRPL33, ZNF207, SLC35D4, SNAPC3, SLC20A2, ZNF512, MFF, TNS1, UGGT2, ODF2L, AHDC1, ABL2, ZMIZ2, PCMT1, LIN54, CRELD1, KIF13A, CLDN7, KCNMA1, ELMOD3, COL18A1, CCPG1, MACROH2A1, PCNX1, SEC31A, STAG2, KLHL42, ARVCF, NLRP1, MYO18A, PALM2AKAP2, RASSF7, ZDHHC24, CHN2, KRABD4, DNMT3A, OSCP1, SLC4A7, APOLD1, DNAJB6
